Paper: PMC11097469
Gene lists read by software from the paper's tables and supplementary files (Rummagene). Names were converted to human gene symbols, whatever the organism studied; row order is not kept.

Column: 12864_2024_10349_MOESM2_ESM.xlsx-S3-Unnamed_2
Genes (802): MEMO1, HECTD1, G2E3, AP1G1, CREB1, WWC1, GRHL3, NOB1, TMC5, SYT10, ARL6IP1, COLEC12, MAPK14, ZC4H2, GJD2, FKBP4, GFPT2, SPAG9, METTL9, TUBG1, VSTM2A, SWT1, CDC7, ASAP1, SLC7A6, VWF, SLC30A7, TRMT13, CFAP107, TMTC3, CHST6, ELOA, HESX1, NOVA1, CCR10, PLA2G4A, THOC1, B3GNT9, TUBB3, VNN2, DUS2, IGFBP5, SMPD2, AKAP1, TAAR1, CLUH, USB1, KDM4B, VENTX, RRN3, BDNF, PSMC3IP, PRIMA1, NR2C2, CWF19L2, ZNF821, GSPT2, ADARB1, GDE1, ADGRA1, REL, UNC79, ANO5, ODR4, BACH2, UBE2V1, CNTN5, IRAK2, GRIP1, SPAG16, KCTD2, PADI3, AHCTF1, KLF6, DAAM2, ACTR8, HID1, FRMD4A, BMERB1, CADM2, NTF3, MEIS1, MEIS2, NLK, SLC38A8, CNOT6, DCLRE1C, SANBR, C14orf132, TMEM94, KDR, EMC7, LANCL2, CNTD1, LYRM9, NTNG1, CSF1R, ACTR6, ADGRB3, HMGXB3, MSN, KCNIP1, RPL32, TYW5, RYR3, INSYN2B, CD9, SCFD1, RNF114, ALKBH8, FAR2, ATG2A, TBC1D22B, GALE, PPP4R4, VSIG4, EDA2R, GHRL, RPS12, SEC61G, IFT122, PHAF1, STK17A, OGFOD1, SDR42E2, POLR3E, IGFBP2, NDRG4, AVEN, PDXDC1, OMG, WSCD1, MAML1, NKX6-2, SLC5A8, GABARAPL2, NIBAN2, S100B, FTL, GRIK2, SDHB, ORMDL1, PADI1, TAS2R4, YDJC, RRAS, NALF1, ACAP2, ADNP, TXNRD1, PARD6B, KBTBD3, ZNF319, ELF3, STX7, SCCPDH, AUTS2, TEKT1, USH1C, HMGCL, TBC1D9B, PALMD, TASOR, UTP4, OSGIN1, PPT1, DPH6, SLC25A19, NT5C1A, TULP3, ITPK1, TGFBR3, TMEM231, PCYT2, BLVRA, SVIP, DPY30, SLC40A1, MYOD1, TXNRD3, WSB1, PCNT, TUB, GRM5, TMEFF2, NFATC3, LIN7C, GGA3, CAP1, SLC17A6, RHO, CPB1, APOD, ASB14, UTP20, LRRC15, INPP5A, TSEN54, TMEM268, ARHGEF10L, RETREG3, PFKP, IRX1, TICAM1, NDE1, NFAT5, TPK1, BBS2, SNAI1, XYLT1, PCDH7, HSF2, TSSC4, CPPED1, MGAT4B, TEAD3, TYR, RNF130, GABRG2, MCHR1, DHRS3, GRIA4, LRMDA, TERF2IP, TCTN3, IL22, NTAN1, HELB, ACTC1, TRPM5, TDG, MCM3AP, NCBP2, ARHGDIA, MMP2, DTD2, SLC9A8, LSS, TENM2, HAS3, MBTPS1, IP6K2, SLC5A12, NIPAL3, PYCR1, RASSF9, LTC4S, P4HB, BRPF3, IST1, LDHA, CDH7, SMPD3, SLC16A5, CNTNAP1, KCNG1, ABHD3, CYP2R1, PSMD7, LYRM2, MGAT4C, CAMTA1, ATP6V0A1, DPH5, DNAAF1, CCNG1, CDIN1, MSI2, PCDH9, DHODH, CASP8AP2, ARAP2, KIF6, INSC, MYC, NECAP1, CHST11, DLEU7, CSMD1, LRRC39, TMEM140, SUV39H2, NMU, KSR1, CSMD3, TMED6, PDE12, MYO1B, WNK4, COCH, SHISA9, CEP20, IL26, ADAT1, ROBO2, WDR91, EZH1, ERCC4, KCNK16, PHLDA2, FIBIN, TRADD, CLOCK, PDE3B, CDR2L, KIF21B, XPO1, PPIE, TMEM86A, DNASE1L3, HFM1, SLC12A4, ALYREF, PLXND1, SRD5A2, ZNF518A, GLI3, SLMAP, CHDH, NF1, AP4S1, EPHA5, ZNF385D, DLG1, PABPC4, HEYL, FEM1A, FOXG1, GSC, HNRNPH1, NOS2, NT5C1B, PSMA2, MARVELD3, PHF14, CHRM3, SPAST, MDN1, ALDH18A1, TRMT1L, DPP9, KIT, ANGPTL2, STAT5A, ZC3H12B, AKNA, DHX38, IL22RA1, AMY1A, NME1, NAV2, HSF4, CCP110, PAFAH1B1, COG8, RCAN3, ARHGAP11B, PLEKHA7, SDF2L1, PARK7, HGF, SYT13, VAMP3, MYH11, NUDT21, HCFC2, DENND6A, STRN3, TMCC1, MYOM3, ACOT13, PRDM11, MAIP1, SEMA3D, FGD5, RAMP2, LRRC4C, EVI2A, TRH, GP5, SLC2A14, FOXI1, STXBP6, KCNK5, GBE1, KIAA0753, NELL1, KLHL42, CDH3, ASTL, GLRX5, AMFR, NUP205, GABRB2, IFNLR1, SLC18B1, IRX2, GREM1, ABCC6, DNTT, CDKN1C, MRTFB, COXFA4, MRPS35, PTGS2, C2orf69, TMC7, STXBP1, FOXM1, GUCY1A2, PAPOLG, PMS1, PDCL2, MOCS3, NCKIPSD, IL17RD, CELSR3, SERPINA10, CHGA, KIF18A, ZNF644, STAT4, PRMT7, OSBPL5, ABCC8, FBXL8, SMG1, CDR2, TDP2, LYPLA2, FAM43A, OPHN1, AASDHPPT, ATP6V1G1, FBXO39, ARGLU1, AMY2A, LHFPL5, HSPA14, GINS3, GLT8D2, SLC17A8, LRFN5, THUMPD3, PDC, UBR7, CSNK2A2, LEUTX, LYSET, SAAL1, SRPK1, RSL1D1, ERC2, PIMREG, MOXD1, FMN1, ZNF770, SEMA3A, UTS2, SASS6, SLC67A1, GABRA6, RALGPS1, DNAH12, ELMOD1, TSLIG3B, BDKRB1, GALNTL6, LMX1B, MRPS16, ZC3HAV1L, PTPRJ, LLGL2, OTOG, HMCN1, ARMC7, PSMA1, PITHD1, RARS1, ITGB2, PRMT1, RPS15A, ADGRA3, IFT20, EGFR, SGSM2, WHRN, MEIG1, CAND2, EEF2K, HPCAL4, NUDCD2, C11orf58, DIP2A, PTPRS, ZBTB34, DCLK2, SCYL2, PRKD1, COASY, FLNB, CCN2, COQ7, BARHL2, SLC2A8, ERRFI1, SLC35A3, ARL1, AR, CYB5B, PLPPR5, GABRA1, DOCK2, CHRM5, NR1H4, SQSTM1, KCNIP4, UHRF1, GOLGA5, CACNA2D1, GUF1, GTF2H1, MSANTD4, DMTF1, HMMR, MANSC4, FUT8, MFSD2A, PDF, B4GALT5, KATNBL1, S1PR1, IKZF2, PSME3, FOXJ3, BLTP3B, DDX24, PANK3, LPCAT2, SLIT3, SLC6A2, FLT4, PTHLH, NUP85, PITRM1, WDR75, CFAP20, DPM1, JPT1, DDX28, AK7, ARHGAP5, FAM107B, CHTF8, TPR, PNRC2, NUCB2, SYT17, ASNSD1, RNPC3, HPS5, BECN1, SLC13A5, RASGEF1C, SPRED1, SPDL1, MARF1, TMEM243, MNT, EXTL2, RASGRP1, NKX1-1, TMBIM4, PEX13, TMEM97, IVNS1ABP, ITPR2, SLC26A8, HES1, MMP15, RNASEH2B, GREB1L, CD81, CCDC66, DPEP2, TERF2, PUS10, CARS1, SH2D6, CAND1, SUMO2, SERPINE3, MRPS7, SEMA3C, PIGZ, KCNMA1, UBE2L3, GRB2, TAAR2, DRC4, AQR, RCC2, SATB2, USP34, PTPN5, SYNE3, MAPK9, CACNA2D3, SRSF10, VWA3A, CCDC92B, TEAD4, XXYLT1, SNX7, KCNMB1, DEF8, MED31, SOX6, INTS6, HECW1, RNF144A, USP14, SRD5A3, RAP1GAP2, FUCA1, VMO1, HMGA2, PITPNM3, MAFG, LAS1L, HSD17B1, PCLO, GNPDA2, ZMIZ1, KMO, NFYB, HEPH, GRM3, CALCA, CCDC34, COL11A1, KCNK17, CCDC91, PKN2, UEVLD, ANO3, FANCF, SLC9A9, ELAPOR2, HEATR5A, SOX11, SPATA2, CANX, CASKIN2, CDC14A, GLS2, RPL11, FKBP5, FBXW2, WWP2, ITFG2, AGL, SNX29, VCAM1, LSG1, NUBPL, RSAD2, ALX1, CLPS, ATP5PD, TNFAIP1, SLC6A5, PIM1, MICAL1, LRRC38, PPP1R2, ATP13A3, PRMT3, PIK3C2A, CDH19, ANAPC11, CLEC19A, MIB1, GNAO1, HIC2, TMEM165, MAPK13, TPH1, COL3A1, STAT3, SEMA3E, KCNJ11, AGTR1, IFNG, PER3, ZBTB43, SMTNL2, SCG5, NAGLU, POFUT2, KIFC3, PLA2G15, ATXN1L, RYR2, ARHGEF3, STAT1, TRIT1, MBD4, SLC71A1, RDH14, NQO1, CNOT4, CBFB, TIPE1, LGR4, PLEKHH3, TNFRSF9, RUFY1, VPS4A, SPTY2D1, MIF4GD, GAS2L3, PEDS1, PTPN1, BTBD7, ARF4, STRA8, CLK4, ITPRIPL2, CLMN, SELENOK, KLHDC7A, GSKIP, CEP290, GJA10, SNTB2, MRPL32, OLFM3, DYRK2, MAT2B, CAVIN1, GULP1, BBOX1, TANGO6, SLC7A6OS, CFAP263, OSGEPL1, CNR2, MRPL58, KCNQ1, LCP2, CACNA1S, EFNB2, PHLPP2, SERGEF, DSEL, ABHD6, NTS, RTCA, CYRIB, ESRP2, TAAR5, ADAMTS2, DBNDD1, APPL1, ABCC1, SLC45A1, ZC3H11D, MELTF, DICER1, PADI2, MYCL, KCNC1, NIP7, KITLG, CEBPB, RPS13, CMPK2, COA3, PLPPR4, NXPH1, DBT, CDH1, SPATS2L, RBSN, FAM124A, RIPOR3, NAP1L4, TULP1, HSDL1, METTL21A, FRRS1, KARS1, ANO4, DLG5, ROCK1, COPB1, CACNA1D, MRPS25, VOPP1, MYDGF, SEC13

Column: 12864_2024_10349_MOESM2_ESM.xlsx-S7-Unnamed_1; 12864_2024_10349_MOESM2_ESM.xlsx-S8-Unnamed_4; 12864_2024_10349_MOESM2_ESM.xlsx-S8-Unnamed_9; 12864_2024_10349_MOESM2_ESM.xlsx-S8-Unnamed_19; 12864_2024_10349_MOESM2_ESM.xlsx-S14-Table_S14_Expression_profile_in_different_tissues_and_stages_for_candidate_genes
Genes (27): AMY2A, NELL1, SLC5A12, SLC30A7, VCAM1, SLC17A6, FIBIN, VSTM2A, ANO5, RYR2, RTCA, LIN7C, BBOX1, NALF1, ANO3, FANCF, SLC6A5, CDC14A, CCDC34, PRMT3, BDNF, EXTL2, SVIP, KIF18A, AGL, DBT, LGR4

Column: 12864_2024_10349_MOESM2_ESM.xlsx-S8-Unnamed_14
Genes (26): KIF18A, AMY2A, RTCA, AGL, SVIP, LGR4, ANO5, SLC17A6, VCAM1, EXTL2, BDNF, BBOX1, VSTM2A, PRMT3, SLC5A12, CCDC34, FIBIN, SLC30A7, ANO3, SLC6A5, CDC14A, DBT, NELL1, RYR2, LIN7C, NALF1

Column: 12864_2024_10349_MOESM2_ESM.xlsx-S8-Unnamed_24
Genes (25): CCDC34, FIBIN, SLC5A12, NELL1, LGR4, BBOX1, ANO5, VCAM1, SLC30A7, EXTL2, RYR2, SLC17A6, AMY2A, DBT, CDC14A, NALF1, KIF18A, ANO3, PRMT3, SLC6A5, AGL, RTCA, SVIP, BDNF, LIN7C

Column: 12864_2024_10349_MOESM2_ESM.xlsx-S8-Unnamed_29
Genes (22): ANO5, LGR4, BDNF, FIBIN, RTCA, SLC30A7, AMY2A, NALF1, LIN7C, EXTL2, NELL1, PRMT3, CDC14A, RYR2, SLC17A6, CCDC34, AGL, FANCF, ANO3, KIF18A, BBOX1, DBT

Column: 12864_2024_10349_MOESM2_ESM.xlsx-S8-Unnamed_34; 12864_2024_10349_MOESM2_ESM.xlsx-S8-Unnamed_54; 12864_2024_10349_MOESM2_ESM.xlsx-S8-Unnamed_59
Genes (20): RTCA, CCDC34, CDC14A, BDNF, ANO5, AGL, EXTL2, LIN7C, FIBIN, NELL1, FANCF, AMY2A, RYR2, NALF1, KIF18A, LGR4, ANO3, DBT, PRMT3, BBOX1

Column: 12864_2024_10349_MOESM2_ESM.xlsx-S8-Unnamed_39
Genes (22): DBT, RTCA, AMY2A, RYR2, ANO5, EXTL2, VSTM2A, AGL, PRMT3, CCDC34, NALF1, BBOX1, FIBIN, FANCF, BDNF, VCAM1, KIF18A, CDC14A, LIN7C, ANO3, NELL1, LGR4

Column: 12864_2024_10349_MOESM2_ESM.xlsx-S8-Unnamed_44
Genes (25): LGR4, RYR2, ANO3, FANCF, SLC6A5, BBOX1, BDNF, LIN7C, KIF18A, SLC30A7, PRMT3, VCAM1, AGL, DBT, SLC5A12, NELL1, CCDC34, SVIP, EXTL2, FIBIN, ANO5, CDC14A, NALF1, AMY2A, RTCA

Column: 12864_2024_10349_MOESM2_ESM.xlsx-S8-Unnamed_49
Genes (21): LIN7C, RYR2, NELL1, NALF1, SLC30A7, DBT, CCDC34, EXTL2, LGR4, ANO5, CDC14A, AMY2A, BBOX1, RTCA, ANO3, BDNF, AGL, KIF18A, PRMT3, FIBIN, SLC17A6

Column: 12864_2024_10349_MOESM2_ESM.xlsx-S8-Unnamed_64
Genes (26): FANCF, SLC6A5, SLC5A12, BBOX1, FIBIN, SLC17A6, RYR2, CCDC34, AMY2A, RTCA, ANO5, EXTL2, KIF18A, AGL, ANO3, LIN7C, DBT, SLC30A7, NELL1, PRMT3, VCAM1, LGR4, CDC14A, BDNF, NALF1, VSTM2A

Column: 12864_2024_10349_MOESM2_ESM.xlsx-S10-Unnamed_1
Genes (174): OMG, ROBO2, RPL11, LCP2, ELOA, AMY2A, CPB1, CACNA1S, KMO, BDNF, KIF6, GRIA4, REL, NTF3, ABCC1, VOPP1, SEC61G, AGTR1, KSR1, MYOM3, GRIK2, CLPS, ARAP2, SLC35A3, TULP3, ARHGEF10L, LANCL2, SWT1, PRMT3, SOX6, LRRC39, XYLT1, LHFPL5, DPP9, RNPC3, ZC4H2, ZBTB34, SPATA2, CNR2, VSTM2A, PITHD1, XPO1, BBOX1, LAS1L, CSMD3, ANO3, USP34, DOCK2, BRPF3, GRHL3, SMPD2, SLC71A1, SLC6A2, TRMT13, AQR, HECW1, KCNQ1, RYR2, PITPNM3, TMEFF2, COL11A1, SLC2A8, CASKIN2, PRMT1, FGD5, AKAP1, PALMD, NTNG1, TRMT1L, CCDC91, SLC6A5, SVIP, SEMA3D, PCDH9, ALDH18A1, EGFR, TPR, SLC5A12, FOXJ3, SRPK1, HSF2, MICAL1, PUS10, INPP5A, IL22RA1, WSB1, SASS6, TEAD3, HMGCL, SLIT3, TRIT1, FIBIN, PADI1, UTS2, LPCAT2, SYT10, PLA2G4A, PFKP, MEIS2, TMCC1, ESRP2, DLG5, ZC3H12B, AMY1A, PDC, TPK1, CACNA2D1, MNT, MAPK13, CAND2, NECAP1, CSMD1, SLC12A4, DPH6, LYRM9, GBE1, RNF114, NOVA1, HEYL, FKBP5, LIN7C, MSN, MYCL, LYPLA2, NT5C1A, FANCF, HMCN1, DIP2A, NCBP2, PCNT, SRSF10, SMTNL2, TULP1, OLFM3, FBXW2, CAP1, GALE, TMEM94, SEMA3A, RALGPS1, NF1, PADI2, OSGIN1, NELL1, KCNMA1, CDC14A, S1PR1, KIF18A, SDHB, IKZF2, RYR3, FBXO39, PLPPR5, FMN1, FUCA1, PIMREG, MFSD2A, PPT1, ADAMTS2, PNRC2, PABPC4, ZBTB43, KLHDC7A, CADM2, ANGPTL2, GRB2, NAV2, CCDC34, LGR4, ODR4, IVNS1ABP, PCLO, LMX1B, PCDH7

Column: 12864_2024_10349_MOESM2_ESM.xlsx-S13-Unnamed_1
Genes (18): RYR2, ANO3, LGR4, PRMT3, VSTM2A, FIBIN, BBOX1, SLC6A5, CCDC34, BDNF, NELL1, SVIP, SLC5A12, FANCF, LIN7C, AMY2A, CDC14A, KIF18A
